Source: Rummagene, which extracts columns of genes from supplementary tables. Genes are given as human symbols even where the study used another organism, and not in the table's order.

Genes (2296): ABCA13 ABCA3 ABCA6 ABCA7 ABCB10 ABCB6 ABCC4 ABHD12B ABHD17A ABHD4 ABI1 ABI2 ABI3BP ABLIM1 ACAA2 ACACA ACADS ACAP2 ACBD5 ACE ACER3 ACKR4 ACOT9 ACOXL ACP3 ACP6 ACSL3 ACSL5 ACSL6 ACTA1 ACTL8 ACTN1 ACTR5 ACVR1B ACVR2A ADAM22 ADAM23 ADAM29 ADAM8 ADAM9 ADAMTS14 ADAMTS15 ADAMTS17 ADAMTS19 ADAMTSL1 ADAMTSL3 ADAR ADCY5 ADCYAP1 ADD3 ADGRA3 ADGRB3 ADGRF1 ADGRL2 ADORA3 ADPRHL1 AEBP2 AFAP1L2 AFF1 AFF3 AGAP1 AGAP5 AGK AGL AGPAT2 AGPAT3 AGPS AGR2 AGT AGTRAP AHI1 AICDA AIG1 AJAP1 AK7 AKAP1 AKAP7 AKAP9 AKNA AKR1B1 AKT3 ALCAM ALDH18A1 ALDH1A2 ALDH1L1 ALDH3B1 ALDH3B2 ALKAL2 ALKBH2 ALOX15B ALOX5 ALPK1 ALPK2 AMOT ANGPT2 ANK1 ANK2 ANKFY1 ANKH ANKRD1 ANKRD13A ANKRD26 ANKRD30A ANKRD30B ANKRD45 ANKS1B ANO6 ANXA1 ANXA3 ANXA4 AP1M2 AP1S1 AP3B1 APBA1 APBB1IP APELA APOOL APP APPL1 ARC ARFIP1 ARHGAP10 ARHGAP12 ARHGAP15 ARHGAP20 ARHGAP21 ARHGAP24 ARHGAP29 ARHGAP30 ARHGAP42 ARHGAP5 ARHGDIB ARHGEF25 ARHGEF4 ARHGEF5 ARID1B ARID2 ARL4A ARMC2 ARMCX3 ARMCX5 ARMCX6 ARNT ARSA ARSD ARX ASB2 ASB6 ASPH ASPNAT ASRGL1 ATAD3A ATAD3B ATF5 ATF7IP2 ATG5 ATL3 ATM ATP10B ATP11A ATP11B ATP2C1 ATP5IF1 ATP5ME ATP6V0A1 ATP7B ATP8A2 ATXN7L1 AUTS2 AXIN1 AZGP1 B3GALT2 B4GALNT4 B4GALT1 BABAM2 BACH2 BAG2 BAIAP2L1 BANP BARX1 BARX2 BBOX1 BBS7 BCAS1 BCHE BCKDHB BCL11A BCL11B BCL2L10 BCL2L11 BCL2L2 BCL7A BDKRB2 BEST3 BIRC2 BIRC3 BIRC7 BIVM BLK BMAL1 BMERB1 BMP4 BMP7 BMPR1B BMPR2 BMX BNIP3 BRCC3 BRD7 BRD9 BRF2 BRINP3 BTBD3 BTBD8 BTBD9 BTG1 BTG3 BTN1A1 C16orf54 C19orf38 C1orf174 C1orf21 C21orf91 C2CD4A C3orf70 C4BPA C8orf82 CABIN1 CABP5 CACHD1 CACNA1I CACNG6 CADPS CALCB CALCOCO2 CAMTA1 CAP1 CAP2 CAPN14 CAPSL CARD11 CARD6 CARMIL2 CARMIL3 CAST CATSPERB CBLB CBLN1 CBR1 CBX1 CBX4 CBY2 CCDC102B CCDC149 CCDC150 CCDC180 CCDC181 CCDC186 CCDC191 CCDC195 CCDC22 CCDC50 CCDC85A CCDC92 CCL1 CCL17 CCL24 CCNC CCNI CCNI2 CCR10 CCR8 CCR9 CD109 CD160 CD1A CD1B CD1E CD2 CD226 CD248 CD28 CD2AP CD34 CD38 CD3E CD3G CD44 CD46 CD47 CD58 CD69 CD79A CD81 CD8A CD8B CD8B2 CD99 CDC25A CDC42BPB CDC50B CDCA7 CDCA7L CDH11 CDH13 CDH23 CDH4 CDH5 CDH9 CDHR1 CDK1 CDK14 CDK6 CDK9 CDKN1B CDKN2AIP CDO1 CDX2 CDYL2 CEBPA CEBPZOS CELF2 CELSR1 CENPF CENPM CENPP CEP20 CEP295 CEP43 CEP78 CEP85L CERS4 CERS6 CFAP20DC CFAP251 CFAP298-TCP10L CFAP54 CFAP91 CFAP97 CFB CFHR1 CFTR CGAS CGREF1 CHCHD5 CHCHD7 CHD7 CHFR CHIC1 CHIT1 CHMP2B CHN1 CHRNA1 CHRNA3 CHST2 CIBAR2 CIDEB CIP2A CLCN3 CLCN5 CLDN10 CLDN3 CLEC2A CLIC1 CLIC2 CLIC3 CLIC4 CLIC5 CLIP3 CLN8 CLP1 CLSTN2 CLTC CLUH CMA1 CMTM6 CMTM7 CNN2 CNOT2 CNOT6 CNTLN CNTN5 CNTNAP2 COBL COBLL1 COG7 COL18A1 COL24A1 COL27A1 COL4A3 COL4A4 COL4A6 COMMD3 COPZ1 CORO1B CORO2B COX7B2 CPA4 CPAMD8 CPE CPEB2 CPLANE1 CPLX1 CPLX3 CPNE2 CPQ CPT1C CPXM1 CRABP1 CRB3 CRCP CREB3L3 CREBBP CRH CRIP1 CRISP3 CRISPLD1 CRMP1 CRY1 CRYBA4 CRYBB1 CSF2 CSF2RB CSF3 CSMD1 CSNK1G3 CSPG4 CST3 CST6 CSTA CSTB CT45A10 CT45A5 CT45A7 CT45A8 CT45A9 CTAG1A CTAG1B CTAG2 CTNNA1 CTNND1 CTPS2 CTSF CTSW CTU2 CUEDC1 CUL3 CXCL9 CYB5A CYB5R1 CYB5R4 CYFIP1 CYLD CYP24A1 CYP2J2 CYP2R1 CYP4F22 CYP4V2 CYP51A1 CYREN CYRIA CYRIB DACH1 DAGLB DAPK1 DAPL1 DAPP1 DAZ1 DAZ2 DAZ3 DAZ4 DBNDD1 DBX1 DCC DCHS2 DCLK1 DCTN4 DCUN1D5 DDB2 DDC DDHD1 DDI2 DDN DDOST DDT DDX39A DEF8 DEFA6 DEFB4A DEK DENND1A DENND1B DENND1C DENND2D DENND3 DENND4A DENND4B DENND5A DENND5B DEPDC5 DERA DEXI DGKD DGKE DGKI DHRS7 DHX32 DHX57 DIABLO DIAPH2 DIO2 DIP2A DIPK1B DIPK1C DIRAS3 DLC1 DLG1 DLG3 DLK1 DMP1 DMRT2 DNAAF4 DNAAF9 DNAJC15 DNAJC24 DNAJC3 DNAJC4 DNASE1L1 DNM2 DNMBP DOCK11 DOCK2 DOCK5 DOCK7 DORIP1 DPM2 DPY19L1 DPY19L3 DPYD DR1 DRC7 DRC9 DSC1 DSC3 DSP DSTN DTD1 DTNBP1 DUSP22 DUSP23 DYNLT3 DYNLT5 DYRK4 DYSF E2F7 EBF3 EBLN1 ECEL1 ECHDC1 ECI2 ECPAS EFEMP1 EFHD2 EHD1 EHD2 EID1 EID3 EIF2AK3 EIF3E EIF4A1 EIF4E3 EIPR1 ELF3 ELOA ELOVL1 ELOVL2 ELOVL4 ELOVL5 EMC10 EMP2 ENKD1 ENKUR ENOSF1 ENPEP ENPP4 EPB41L1 EPB41L2 EPB41L4B EPGN EPHA3 EPHA5 EPHA6 EPHA7 EPHB1 EPHB6 EPHX2 EPN2 EPPK1 EPX ERBB2 ERBB4 ERBIN ERC2 ERCC8 ERI2 ERLEC1 ERLN ERVMER34-1 ESRP1 ESRRG ETFB ETV1 EVL EXD2 EXO1 EXOC1 EXOC4 EXOC6B EXOSC2 EYA2 EYA4 FAAH2 FAF1 FAM107B FAM110C FAM124B FAM133A FAM135A FAM174B FAM241A FAM3D FAM76B FAR1 FARP2 FAS FAT3 FAT4 FATE1 FBLN7 FBP1 FBXL12 FBXL17 FBXL22 FBXL7 FBXL8 FBXO25 FBXO44 FBXO45 FCHO2 FCHSD1 FCRL2 FCRL4 FER FERMT3 FERRY3 FES FGD4 FGD6 FGF16 FGF6 FGF9 FHL1 FIBIN FILIP1L FJX1 FKBP14 FKBP4 FKBP9 FLNC FLOT1 FLT1 FLYWCH2 FMR1 FNBP1 FNDC3A FNDC5 FNIP2 FNTA FOXK1 FOXK2 FOXL1 FOXP1 FOXR1 FPGT-TNNI3K FPR2 FRG1 FRG2B FRG2C FRMPD3 FSD1L FSTL4 FSTL5 FTO FUBP3 FUT8 FXN FXYD2 FXYD5 FYB1 FZD4 FZD8 G3BP2 GABRE GALC GALNT11 GALNT17 GALNT18 GALNTL6 GAREM1 GAS1 GAS2 GAS2L3 GATA6 GBP2 GBP5 GCFC2 GCH1 GDPD5 GFRA1 GIMAP4 GLE1 GLIPR2 GLIS3 GLRA3 GLT1D1 GLT8D1 GLUL GLYATL2 GMFG GNAL GNAQ GNB3 GNB4 GNG12 GNG2 GNG4 GNG7 GNLY GNPDA2 GNPNAT1 GOLGA1 GOLGA2 GOLGA8A GOLGA8B GOLIM4 GPC3 GPC6 GPD1L GPN2 GPR107 GPR15LG GPR180 GPR55 GPR63 GPR82 GPRIN3 GPSM2 GPSM3 GPT2 GRAMD1A GRB10 GRB14 GRB7 GREB1 GREM1 GRIA3 GRIK3 GRIK4 GSC GSPT2 GSTP1 GTF2H4 GTF3C1 GTF3C5 GTPBP4 GTSE1 GUCD1 GUCY1A1 GULP1 GUSB GXYLT1 H1-3 H2AC13 H2AC15 H2AC16 H2AC17 H2AC21 H2AC4 H2AC8 H2BC10 H2BC15 H2BC9 H3C1 H3C3 H3C7 H3C8 H3Y2 H4C11 H4C4 H6PD HACD4 HADHA HAP1 HAPLN1 HAS1 HAS2 HBD HCAR1 HDAC7 HDAC9 HDDC2 HDHD5 HEBP2 HECW1 HEMGN HERC2 HGF HGS HGSNAT HHAT HHIP HHLA2 HIF1A HIGD1A HINT2 HIVEP2 HLA-DMA HLA-DRA HLA-F HLF HMGB3 HMGN2 HMX3 HNRNPA0 HOMER3 HOOK1 HORMAD1 HOXA11 HOXA13 HOXB9 HPS4 HRC HS3ST4 HS6ST2 HSD11B1 HSH2D HTD2 HTR3A HYCC1 HYI IBTK ICA1 ICE1 ICMT ICOS ID4 IDO1 IDS IER2 IFFO2 IFNA13 IFNA14 IFNA2 IFT172 IFT54 IFT57 IFT74 IFTAP IGF2BP1 IGF2BP2 IGF2BP3 IGFL2 IGLL5 IGLON5 IGSF11 IGSF9B IKZF1 IKZF3 IL11 IL17RA IL17RC IL18 IL2 IL27RA IL32 IL6ST ILF3 IMPA2 IMPACT INHBB INHBE INO80 INO80C INSR INTS1 IPMK IPO5 IQCJ IQGAP1 IQGAP2 IRAG2 IRAK3 IRS2 IRX2 ISCA2 ISG20L2 ISLR ISM1 ISOC1 IST1 ITGA1 ITGA2 ITGAE ITGAL ITGAV ITIH3 ITM2A ITPR1 ITPRID2 JADE3 JAK3 JARID2 JCAD JDP2 JMJD1C JMJD4 JMJD7-PLA2G4B JMJD8 JMY KANK2 KANK4 KANSL1L KCNA5 KCNA6 KCND2 KCNJ3 KCNK1 KCNK3 KCNMB2 KCNN1 KCNN2 KCNN4 KCNQ1 KCNRG KCNS3 KCTD14 KCTD15 KCTD3 KDM1A KDM4B KDM5B KHDRBS3 KIF13A KIF17 KIF21B KIF22 KIF2C KIF5B KIF5C KIR2DL1 KIR2DL3 KIR3DL1 KIR3DL2 KLF11 KLF12 KLHL11 KLHL14 KLHL33 KLHL36 KLHL41 KLHL6 KLHL9 KLK1 KLRF2 KLRG1 KMT2A KMT2B KNL1 KPNA3 KRT2 KRTCAP3 L1TD1 L3MBTL1 L3MBTL3 LAIR1 LAMA2 LAMA3 LAPTM4B LAPTM5 LCOR LCORL LCP1 LCP2 LDAF1 LDAH LDB2 LDB3 LEFTY2 LETM1 LGALS14 LGR5 LGR6 LILRA6 LILRB4 LIMCH1 LIMD2 LIN28B LMAN1 LMO3 LNX1 LOC102724159 LONRF1 LONRF3 LOX LOXL2 LPAR3 LPP LRATD2 LRCH1 LRFN2 LRFN5 LRGUK LRIG3 LRP12 LRP1B LRP4 LRP5 LRRC1 LRRC14B LRRC15 LRRC3B LRRC70 LRRN2 LRRN3 LSM5 LSP1 LSR LTBR LTO1 LURAP1L LY6E LY6H LY75 LY75-CD302 LYSMD2 MAFA MAGEA1 MAGEA12 MAGEA3 MAGEA6 MAGEA9 MAGEA9B MAGEB16 MAGEC1 MAGEC2 MAGEC3 MAGED1 MAGEE1 MAGI2 MAL MAL2 MALT1 MAN1A1 MAN1C1 MAN2B2 MANSC1 MAP1B MAP3K14 MAP3K20 MAP3K5 MAP3K9 MAP4K3 MAP4K4 MAPKBP1 MARCKSL1 MAST2 MATCAP2 MAZ MB21D2 MBIP MBNL1 MBNL2 MBNL3 MBOAT1 MBOAT2 MC1R MC4R MCM5 MCOLN3 MCTP1 MCTP2 MDFIC MED12 MEF2C MEGF10 MEGF9 MEIS2 MEST METTL27 METTL8 METTL9 MEX3B MFAP2 MFAP3L MFAP5 MFNG MGST1 MGST3 MIA2 MIB1 MICAL3 MID1IP1 MIER3 MIGA2 MINAR2 MKKS MKX MLF1 MLLT3 MLYCD MMAA MMADHC MME MMP1 MMP16 MMP28 MMP7 MMP8 MMRN1 MOB3A MOCS2 MORC1 MORC4 MPND MPO MPP7 MRFAP1L2 MROH2A MRPL41 MRPL43 MRPL45 MRPS21 MRPS27 MS4A1 MS4A3 MSANTD3 MSANTD4 MSGN1 MSI2 MSLN MSMP MSRA MSRB3 MSS51 MST1 MSTN MT1H MTAP MTDH MTERF1 MTERF2 MTERF4 MTHFD1L MTMR2 MTMR8 MTREX MTUS2 MTX2 MUC4 MXRA8 MYBL2 MYBPH MYH11 MYH15 MYLIP MYLK4 MYO10 MYO15B MYO16 MYO1G MYO3A MYO3B MYO7B MYO9A MYOM2 MYRIP NAALADL1 NAB1 NACC2 NANOS1 NANP NANS NAP1L2 NAP1L5 NASP NAV3 NBEAL1 NBPF4 NBPF6 NCAM2 NCAPG2 NCAPH NCKAP5 NCMAP NCOA2 NDFIP1 NDRG4 NDST3 NDUFA1 NDUFS6 NEBL NECTIN3 NEDD1 NEDD4 NEFL NEIL3 NEK10 NEK6 NELL1 NEMF NES NETO1 NETO2 NEU3 NFIA NFIC NFKB1 NGRN NHLRC3 NIN NIPSNAP3B NKAIN4 NKD2 NKRF NKX2-1 NLRP11 NLRP14 NLRP4 NMRAL1 NOL4 NOL4L NOL6 NOS2 NOSIP NOTCH3 NPDC1 NPHP3 NPHP4 NPLOC4 NPPC NPR1 NPTX1 NPTX2 NPY NR1D1 NR2F1 NR3C2 NR5A2 NRCAM NRG2 NRIP1 NRXN1 NRXN3 NSD2 NSG1 NSG2 NSMAF NSMCE1 NSUN2 NSUN5 NTNG1 NTRK2 NUAK1 NUB1 NUCB1 NUDT1 NUDT16 NUDT22 NUP188 NUP210 NUP54 NXN NXPE3 NXPE4 OAT OBP2A OBP2B ODAD2 ODF2 OGDHL OGFRL1 OGN OR13A1 OR5P2 OR5P3 OR7A5 ORM1 ORM2 OSBPL1A OSBPL3 OSBPL5 OSCAR OSMR OSTN OTUD7B OVCH2 OVOL1 OXA1L OXR1 P2RY10 P2RY13 P2RY6 P2RY8 P3H2 P3H3 P4HTM PABPC4L PAEP PAG1 PAGE1 PAGE2 PAGE4 PAGE5 PAGR1 PAK1 PALM PALS2 PAPOLG PARD3 PARP11 PARP15 PARP3 PARP8 PARP9 PARVG PAX5 PAXX PBDC1 PBX3 PC PCCA PCDH10 PCDH12 PCDH17 PCDH20 PCDHB13 PCDHB2 PCED1A PCLO PCNT PCNX4 PCSK1N PDE4D PDE6B PDE8B PDGFC PDGFRA PDIA2 PDIA3 PDLIM1 PDLIM3 PDLIM5 PDLIM7 PDPN PDZD4 PEAK1 PEBP1 PEG3 PENK PEPD PERP PEX2 PEX5L PF4 PFDN6 PFKP PGA3 PGA4 PGA5 PGAM2 PGAP2 PGAP3 PGGT1B PGM1 PGM5 PGPEP1 PHACTR1 PHF2 PHF3 PHF6 PHF8 PHIP PHKA1 PHLPP2 PHTF2 PI15 PI16 PIERCE1 PIEZO1 PIEZO2 PIF1 PIGG PIGH PIK3AP1 PIK3C3 PIK3CB PIK3CD PIK3CG PIK3R1 PIK3R5 PIP PIP4K2A PIP4K2C PIP5K1C PITPNM1 PITX1 PKD2 PKIB PLA2G2D PLA2G4B PLAAT2 PLAC1 PLCB1 PLCB2 PLCXD3 PLD1 PLEK PLEKHA1 PLEKHA8 PLEKHF2 PLEKHG4 PLEKHG4B PLEKHH2 PLK2 PLPBP PLPP2 PLPP4 PLS1 PLTP PLXDC1 PLXNA4 PMAIP1 PNMA8A POLE POMK POPDC1 POPDC3 POTEB POTEB2 POTEB3 POTEE POTEF POTEG POTEH POTEI POTEJ POTEM POU2AF3 POU2F1 POU3F3 POU5F1 PPA1 PPARGC1A PPHLN1 PPIC PPP1R16B PPP1R17 PPP1R1B PPP1R2 PPP1R2C PPP1R3G PPP2R2C PPP2R5C PPP6R1 PPP6R3 PRDM2 PRDM8 PRELID2 PRELID3A PREX1 PREX2 PRKAR2A PRKCB PRKCG PRKD3 PRKG1 PRKG2 PRKX PRL PROM1 PROSER2 PROX1 PRP4K PRPS2 PRR16 PRRT2 PRSS12 PRSS3 PRSS33 PRSS51 PRSS57 PRXL2C PSIP1 PSMD5 PSMG2 PTGER2 PTGER3 PTGFR PTGIS PTH1R PTHLH PTN PTPA PTPDC1 PTPN13 PTPN18 PTPN2 PTPN22 PTPN23 PTPN4 PTPRC PTPRCAP PTPRQ PURA PUS3 PWP2 PXK PXMP4 PXN PYGB QDPR QKI QTGAL QTMAN RAB11FIP1 RAB11FIP2 RAB13 RAB17 RAB25 RAB26 RAB32 RAB34 RAB35 RAB37 RAB3GAP2 RAB3IP RAB40C RAB4A RAB8A RABGAP1L RADX RALB RALGPS2 RALYL RAN RANBP17 RANBP3L RAP1GAP2 RAP2A RAPGEF2 RARRES2 RARS1 RASEF RASGRP1 RASGRP2 RASGRP4 RASL10B RASL11B RAVER2 RB1 RBFA RBL1 RBM20 RBM24 RBM33 RBM34 RBMS1 RBMS3 RBMX2 RBP1 RBP5 RBPMS2 RCBTB2 RCN3 RDH10 RDX REEP3 REEP5 REL REN RERGL RET RFC5 RFPL4B RFTN1 RGL3 RGPD3 RGS12 RGS7 RHOH RIC3 RIC8B RIMBP2 RIMKLB RIMS1 RIMS2 RIPK2 RIPK4 RIPOR2 RLIM RNASEH2B RNF130 RNF144A RNF180 RNF19A RNF217 RNF220 RNGTT RNH1 ROCK2 RORB RORC RPH3A RPL22 RPL3 RPL31 RPL4 RPL41 RPL5 RPRD1B RPRM RPS4Y2 RPS5 RPS6KA1 RPS6KB1 RRAS2 RSRP1 RTKN2 RTL6 RTP5 RUFY2 RUFY3 RUNX1 RUNX2 RXFP1 RXYLT1 RYK S100A6 S100A8 S1PR1 S1PR4 S1PR5 SACK1F SACS SAGE1 SALL2 SAMD11 SAMD3 SASH3 SATB1 SAV1 SBF2 SBSPON SCAF11 SCARB2 SCART1 SCFD2 SCG2 SCG5 SCN2A SCN4A SCN7A SCNN1B SCRN1 SCYL2 SDCBP SDHAF3 SDHB SDK2 SEC11C SEC22B SECTM1 SEL1L SEL1L3 SELENON SELP SEMA3G SEMA4D SEMA6D SENP6 SEPTIN4 SEPTIN6 SEPTIN9 SERGEF SERPINB6 SERTAD4 SESN1 SESTD1 SET SETD2 SETD6 SEZ6L2 SFMBT1 SFTPB SFXN5 SGCA SGO2 SH2D1B SH2D4A SH2D4B SH3BGRL2 SH3KBP1 SHCBP1 SHD SHISA3 SHISAL1 SHOC2 SHOX2 SHROOM3 SIAE SIGLEC8 SIN3B SINHCAF SIT1 SIX3 SIX6 SKAP2 SLC10A5 SLC12A6 SLC15A3 SLC16A1 SLC16A2 SLC16A4 SLC16A7 SLC1A7 SLC20A1 SLC22A15 SLC22A17 SLC23A2 SLC25A13 SLC25A15 SLC25A24 SLC25A33 SLC26A2 SLC27A6 SLC2A10 SLC2A13 SLC30A7 SLC30A9 SLC35D2 SLC35F1 SLC35F2 SLC36A4 SLC37A1 SLC38A1 SLC43A1 SLC44A2 SLC46A3 SLC4A10 SLC4A4 SLC4A7 SLC7A3 SLC9C1 SLCO3A1 SLFN11 SLFN12 SLIT1 SLIT2 SLITRK5 SLX4IP SMAD1 SMAD2 SMAD5 SMAD9 SMARCB1 SMIM20 SMIM3 SMO SMURF1 SNAP25 SNCA SNCAIP SND1 SNRPD3 SNTG1 SNTG2 SNX13 SNX30 SNX7 SOHLH1 SORCS3 SORL1 SORT1 SOX11 SOX2 SOX4 SOX6 SOX7 SP100 SP110 SP4 SPACA3 SPAG16 SPANXB1 SPART SPATA13 SPATA7 SPECC1 SPECC1L SPEF2 SPESP1 SPG11 SPIDR SPIN3 SPINT2 SPN SPOPL SPRR2A SPRR2D SPRY4 SPTB SPTBN1 SPTBN5 SRC SRF SRP14 SRRM1 SRRT SRSF11 SRSF8 SRY SSBP4 SSH3 SSR4 SSTR3 SSX1 ST18 ST3GAL1 ST6GAL1 ST7 STAC STAT3 STAT5A STAT5B STAU2 STC2 STEAP1 STEAP1B STING1 STIP1 STK17B STK24 STK3 STK38L STK39 STOML2 STRA6 STRADB STX1A STXBP2 STXBP5 STXBP6 SUCLG2 SULF2 SUSD1 SUSD4 SUSD5 SV2C SVIL SYCP3 SYDE2 SYK SYNDIG1 SYNGR1 SYPL1 SYT13 TAB2 TAC3 TACC1 TACC2 TAFA1 TAL1 TARBP1 TBC1D1 TBC1D10C TBC1D19 TBC1D30 TBC1D4 TBL1Y TBX15 TBX21 TBXA2R TBXAS1 TCEAL2 TCEAL8 TCERG1L TCF25 TCFL5 TCN1 TDRD1 TDRD15 TDRD9 TEAD1 TECPR1 TECR TENM4 TENT4B TERF2 TERT TES TET2 TEX101 TEX13C TEX9 TFAP2C TFAP2E TFDP1 TFDP2 TFEC TGDS TGFBR2 TGIF1 TGIF2LX TGIF2LY TGM5 THEMIS THEMIS2 THOC1 THOC3 THRSP THSD7B TIAM1 TIAM2 TIFA TIMM29 TIMP1 TIMP2 TINAGL1 TK2 TKT TLCD4 TLE2 TLE3 TLK1 TLR2 TLR7 TLX1 TLX3 TMBIM1 TMC6 TMC8 TMED3 TMED6 TMEM100 TMEM106B TMEM123 TMEM131 TMEM131L TMEM132A TMEM144 TMEM170B TMEM171 TMEM181 TMEM185A TMEM204 TMEM218 TMEM219 TMEM236 TMEM255A TMEM263 TMEM38B TMEM45B TMEM47 TMEM64 TMPO TMPRSS11A TMPRSS11E TMPRSS15 TMPRSS3 TMSB4X TMTC2 TNFAIP8 TNFRSF13C TNFRSF1A TNFSF11 TNIK TNIP1 TNK2 TNNI3K TNRC18 TNRC6C TNS1 TNS2 TNS3 TNS4 TOB1 TOMM20 TOP2A TOR1A TP53BP2 TP53I11 TP73 TPD52 TPD52L2 TPO TPR TRABD2A TRAF3 TRAF3IP2 TRAF3IP3 TRAK2 TRAT1 TRERF1 TRIB2 TRIM13 TRIM2 TRIM25 TRIM44 TRIM55 TRIM58 TRIO TRIQK TRPC4 TRPM3 TRPM4 TRPM7 TRPT1 TRRAP TSHR TSHZ3 TSNARE1 TSPAN2 TSPAN31 TSPAN7 TSPO TSPY1 TSPY10 TSPY2 TSPY3 TSPY4 TSPY8 TTC12 TTC16 TTC27 TTC3 TTC39C TTC8 TTN TULP4 TUNAR TUSC3 TWIST1 TWIST2 TXNDC5 TYROBP U2AF2 UAP1 UBD UBE2D2 UBE2D3 UBE2D4 UBE2E3 UBE2G2 UBE2N UBL3 UBLCP1 UBXN2B UCK2 UGT2B15 UMPS UNC119 UNC13D UNC5C UNC79 UNG UPK3A UPK3BL1 UQCRFS1 URAD URGCP URM1 UROD USH2A USP1 USP10 USP12 USP2 USP20 USP25 USP28 USP3 USP31 USP34 USP45 USP46 USP48 USP49 USP53 USP6NL UTP23 UTRN UTS2R UVRAG VASH2 VASN VAT1L VAV1 VCY VCY1B VEGFB VEGFC VEZF1 VIM VIPR1 VIPR2 VPS13A VPS13C VPS26B VPS35L VPS37B VPS41 VSTM2L VWA2 VWA8 WAPL WASF3 WDFY4 WDR1 WDR11 WDR35 WDR41 WDR59 WDR62 WFDC2 WNK2 WNT10B WNT4 WNT7A WNT8B WNT9A WSCD1 XAGE1A XAGE1B XAGE3 XBP1 XIRP1 XKR3 XKR8 XKR9 XPA XPO5 XRCC5 XYLT1 YARS1 YBX3 YES1 YME1L1 YOD1 YTHDC1 YTHDC2 YWHAH ZBED4 ZBTB10 ZBTB11 ZBTB17 ZBTB34 ZBTB40 ZBTB7B ZC2HC1A ZC3H12C ZC3HAV1 ZCCHC12 ZCCHC2 ZDHHC11B ZDHHC12 ZDHHC2 ZDHHC21 ZDHHC8 ZEB1 ZEB2 ZFAND1 ZFAND6 ZFP14 ZFP28 ZFP30 ZFR ZIM2 ZKSCAN2 ZMAT1 ZMIZ1 ZMYM6 ZMYND19 ZNF10 ZNF100 ZNF134 ZNF14 ZNF141 ZNF160 ZNF180 ZNF217 ZNF227 ZNF234 ZNF254 ZNF256 ZNF264 ZNF268 ZNF302 ZNF320 ZNF33A ZNF347 ZNF35 ZNF350 ZNF354B ZNF362 ZNF383 ZNF385B ZNF423 ZNF426 ZNF43 ZNF430 ZNF432 ZNF440 ZNF462 ZNF468 ZNF480 ZNF483 ZNF486 ZNF493 ZNF506 ZNF512 ZNF514 ZNF519 ZNF527 ZNF529 ZNF540 ZNF544 ZNF549 ZNF558 ZNF566 ZNF568 ZNF569 ZNF570 ZNF583 ZNF585A ZNF585B ZNF586 ZNF597 ZNF605 ZNF609 ZNF614 ZNF616 ZNF629 ZNF649 ZNF652 ZNF654 ZNF655 ZNF660 ZNF664 ZNF675 ZNF679 ZNF681 ZNF683 ZNF699 ZNF708 ZNF71 ZNF718 ZNF721 ZNF726 ZNF736 ZNF74 ZNF77 ZNF772 ZNF783 ZNF79 ZNF793 ZNF80 ZNF808 ZNF816 ZNF827 ZNF829 ZNF836 ZNF84 ZNF841 ZNF85 ZNF875 ZNF891 ZNF90 ZNF91 ZNG1B ZP1 ZSCAN12 ZSCAN4 ZSCAN9 ZSWIM6 ZXDA ZYX
Column: 13073_2024_1331_MOESM17_ESM.csv--GeneID

Genes (2293): ABCA13 ABCA3 ABCA6 ABCA7 ABCB10 ABCB6 ABCC4 ABHD12B ABHD17A ABHD4 ABI1 ABI2 ABI3BP ABLIM1 ACAA2 ACACA ACADS ACAP2 ACBD5 ACE ACER3 ACKR4 ACOT9 ACOXL ACP3 ACP6 ACSL3 ACSL5 ACSL6 ACTA1 ACTL8 ACTN1 ACTR5 ACVR1B ACVR2A ADAM22 ADAM23 ADAM29 ADAM8 ADAM9 ADAMTS14 ADAMTS15 ADAMTS17 ADAMTS19 ADAMTSL1 ADAMTSL3 ADAR ADCY5 ADCYAP1 ADD3 ADGRA3 ADGRB3 ADGRF1 ADGRL2 ADORA3 ADPRHL1 AEBP2 AFAP1L2 AFF1 AFF3 AGAP1 AGAP5 AGK AGL AGPAT2 AGPAT3 AGPS AGR2 AGT AGTRAP AHI1 AICDA AIG1 AJAP1 AK7 AKAP1 AKAP7 AKAP9 AKNA AKR1B1 AKT3 ALCAM ALDH18A1 ALDH1A2 ALDH1L1 ALDH3B1 ALDH3B2 ALKAL2 ALKBH2 ALOX15B ALOX5 ALPK1 ALPK2 AMOT ANGPT2 ANK1 ANK2 ANKFY1 ANKH ANKRD1 ANKRD13A ANKRD26 ANKRD30A ANKRD30B ANKRD45 ANKS1B ANO6 ANXA1 ANXA3 ANXA4 AP1M2 AP1S1 AP3B1 APBA1 APBB1IP APELA APOOL APP APPL1 ARC ARFIP1 ARHGAP10 ARHGAP12 ARHGAP15 ARHGAP20 ARHGAP21 ARHGAP24 ARHGAP29 ARHGAP30 ARHGAP42 ARHGAP5 ARHGDIB ARHGEF25 ARHGEF4 ARHGEF5 ARID1B ARID2 ARL4A ARMC2 ARMCX3 ARMCX5 ARMCX6 ARNT ARSA ARSD ARX ASB2 ASB6 ASPH ASPNAT ASRGL1 ATAD3A ATAD3B ATF5 ATF7IP2 ATG5 ATL3 ATM ATP10B ATP11A ATP11B ATP2C1 ATP5IF1 ATP5ME ATP6V0A1 ATP7B ATP8A2 ATXN7L1 AUTS2 AXIN1 AZGP1 B3GALT2 B4GALNT4 B4GALT1 BABAM2 BACH2 BAG2 BAIAP2L1 BANP BARX1 BARX2 BBOX1 BBS7 BCAS1 BCHE BCKDHB BCL11A BCL11B BCL2L10 BCL2L11 BCL2L2 BCL7A BDKRB2 BEST3 BIRC2 BIRC3 BIRC7 BIVM BLK BMAL1 BMERB1 BMP4 BMP7 BMPR1B BMPR2 BMX BNIP3 BRCC3 BRD7 BRD9 BRF2 BRINP3 BTBD3 BTBD8 BTBD9 BTG1 BTG3 BTN1A1 C16orf54 C19orf38 C1orf174 C1orf21 C21orf91 C2CD4A C3orf70 C4BPA C8orf82 CABIN1 CABP5 CACHD1 CACNA1I CACNG6 CADPS CALCB CALCOCO2 CAMTA1 CAP1 CAP2 CAPN14 CAPSL CARD11 CARD6 CARMIL2 CARMIL3 CAST CATSPERB CBLB CBLN1 CBR1 CBX1 CBX4 CBY2 CCDC102B CCDC149 CCDC150 CCDC180 CCDC181 CCDC186 CCDC191 CCDC195 CCDC22 CCDC50 CCDC85A CCDC92 CCL1 CCL17 CCL24 CCNC CCNI CCNI2 CCR10 CCR8 CCR9 CD109 CD160 CD1A CD1B CD1E CD2 CD226 CD248 CD28 CD2AP CD34 CD38 CD3E CD3G CD44 CD46 CD47 CD58 CD69 CD79A CD81 CD8A CD8B CD8B2 CD99 CDC25A CDC42BPB CDC50B CDCA7 CDCA7L CDH11 CDH13 CDH23 CDH4 CDH5 CDH9 CDHR1 CDK1 CDK14 CDK6 CDK9 CDKN1B CDKN2AIP CDO1 CDX2 CDYL2 CEBPA CEBPZOS CELF2 CELSR1 CENPF CENPM CENPP CEP20 CEP295 CEP43 CEP78 CEP85L CERS4 CERS6 CFAP20DC CFAP251 CFAP298-TCP10L CFAP54 CFAP91 CFAP97 CFB CFHR1 CFTR CGAS CGREF1 CHCHD5 CHCHD7 CHD7 CHFR CHIC1 CHIT1 CHMP2B CHN1 CHRNA1 CHRNA3 CHST2 CIBAR2 CIDEB CIP2A CLCN3 CLCN5 CLDN10 CLDN3 CLEC2A CLIC1 CLIC2 CLIC3 CLIC4 CLIC5 CLIP3 CLN8 CLP1 CLSTN2 CLTC CLUH CMA1 CMTM6 CMTM7 CNN2 CNOT2 CNOT6 CNTLN CNTN5 CNTNAP2 COBL COBLL1 COG7 COL18A1 COL24A1 COL27A1 COL4A3 COL4A4 COL4A6 COMMD3 COPZ1 CORO1B CORO2B COX7B2 CPA4 CPAMD8 CPE CPEB2 CPLANE1 CPLX1 CPLX3 CPNE2 CPQ CPT1C CPXM1 CRABP1 CRB3 CRCP CREB3L3 CREBBP CRH CRIP1 CRISP3 CRISPLD1 CRMP1 CRY1 CRYBA4 CRYBB1 CSF2 CSF2RB CSF3 CSMD1 CSNK1G3 CSPG4 CST3 CST6 CSTA CSTB CT45A10 CT45A2 CT45A6 CT45A7 CT45A8 CT45A9 CTAG1A CTAG1B CTAG2 CTNNA1 CTNND1 CTPS2 CTSF CTSW CTU2 CUEDC1 CUL3 CXCL9 CYB5A CYB5R1 CYB5R4 CYFIP1 CYLD CYP24A1 CYP2J2 CYP2R1 CYP4F22 CYP4V2 CYP51A1 CYREN CYRIA CYRIB DACH1 DAGLB DAPK1 DAPL1 DAPP1 DAZ1 DAZ2 DAZ3 DAZ4 DBNDD1 DBX1 DCC DCHS2 DCLK1 DCTN4 DCUN1D5 DDB2 DDC DDHD1 DDI2 DDN DDOST DDT DDX39A DEF8 DEFA6 DEFB4A DEK DENND1A DENND1B DENND1C DENND2D DENND3 DENND4A DENND4B DENND5A DENND5B DEPDC5 DERA DEXI DGKD DGKE DGKI DHRS7 DHX32 DHX57 DIABLO DIAPH2 DIO2 DIP2A DIPK1B DIPK1C DIRAS3 DLC1 DLG1 DLG3 DLK1 DMP1 DMRT2 DNAAF4 DNAAF9 DNAJC15 DNAJC24 DNAJC3 DNAJC4 DNASE1L1 DNM2 DNMBP DOCK11 DOCK2 DOCK5 DOCK7 DORIP1 DPM2 DPY19L1 DPY19L3 DPYD DR1 DRC7 DRC9 DSC1 DSC3 DSP DSTN DTD1 DTNBP1 DUSP22 DUSP23 DYNLT3 DYNLT5 DYRK4 DYSF E2F7 EBF3 EBLN1 ECEL1 ECHDC1 ECI2 ECPAS EFEMP1 EFHD2 EHD1 EHD2 EID1 EID3 EIF2AK3 EIF3E EIF4A1 EIF4E3 EIPR1 ELF3 ELOA ELOVL1 ELOVL2 ELOVL4 ELOVL5 EMC10 EMP2 ENKD1 ENKUR ENOSF1 ENPEP ENPP4 EPB41L1 EPB41L2 EPB41L4B EPGN EPHA3 EPHA5 EPHA6 EPHA7 EPHB1 EPHB6 EPHX2 EPN2 EPPK1 EPX ERBB2 ERBB4 ERBIN ERC2 ERCC8 ERI2 ERLEC1 ERLN ERVMER34-1 ESRP1 ESRRG ETFB ETV1 EVL EXD2 EXO1 EXOC1 EXOC4 EXOC6B EXOSC2 EYA2 EYA4 FAAH2 FAF1 FAM107B FAM110C FAM124B FAM133A FAM135A FAM174B FAM241A FAM3D FAM76B FAR1 FARP2 FAS FAT3 FAT4 FATE1 FBLN7 FBP1 FBXL12 FBXL17 FBXL22 FBXL7 FBXL8 FBXO25 FBXO44 FBXO45 FCHO2 FCHSD1 FCRL2 FCRL4 FER FERMT3 FERRY3 FES FGD4 FGD6 FGF16 FGF6 FGF9 FHL1 FIBIN FILIP1L FJX1 FKBP14 FKBP4 FKBP9 FLNC FLOT1 FLT1 FLYWCH2 FMR1 FNBP1 FNDC3A FNDC5 FNIP2 FNTA FOXK1 FOXK2 FOXL1 FOXP1 FOXR1 FPGT-TNNI3K FPR2 FRG1 FRG2B FRG2C FRMPD3 FSD1L FSTL4 FSTL5 FTO FUBP3 FUT8 FXN FXYD2 FXYD5 FYB1 FZD4 FZD8 G3BP2 GABRE GALC GALNT11 GALNT17 GALNT18 GALNTL6 GAREM1 GAS1 GAS2 GAS2L3 GATA6 GBP2 GBP5 GCFC2 GCH1 GDPD5 GFRA1 GIMAP4 GLE1 GLIPR2 GLIS3 GLRA3 GLT1D1 GLT8D1 GLUL GLYATL2 GMFG GNAL GNAQ GNB3 GNB4 GNG12 GNG2 GNG4 GNG7 GNLY GNPDA2 GNPNAT1 GOLGA1 GOLGA2 GOLGA8A GOLGA8B GOLIM4 GPC3 GPC6 GPD1L GPN2 GPR107 GPR15LG GPR180 GPR55 GPR63 GPR82 GPRIN3 GPSM2 GPSM3 GPT2 GRAMD1A GRB10 GRB14 GRB7 GREB1 GREM1 GRIA3 GRIK3 GRIK4 GSC GSPT2 GSTP1 GTF2H4 GTF3C1 GTF3C5 GTPBP4 GTSE1 GUCD1 GUCY1A1 GULP1 GUSB GXYLT1 H1-3 H2AC13 H2AC15 H2AC16 H2AC17 H2AC21 H2AC4 H2AC8 H2BC10 H2BC15 H2BC9 H3C1 H3C3 H3C7 H3C8 H3Y2 H4C11 H4C4 H6PD HACD4 HADHA HAP1 HAPLN1 HAS1 HAS2 HBD HCAR1 HDAC7 HDAC9 HDDC2 HDHD5 HEBP2 HECW1 HEMGN HERC2 HGF HGS HGSNAT HHAT HHIP HHLA2 HIF1A HIGD1A HINT2 HIVEP2 HLA-DMA HLA-DRA HLA-F HLF HMGB3 HMGN2 HMX3 HNRNPA0 HOMER3 HOOK1 HORMAD1 HOXA11 HOXA13 HOXB9 HPS4 HRC HS3ST4 HS6ST2 HSD11B1 HSH2D HTD2 HTR3A HYCC1 HYI IBTK ICA1 ICE1 ICMT ICOS ID4 IDO1 IDS IER2 IFFO2 IFNA13 IFNA14 IFNA2 IFT172 IFT54 IFT57 IFT74 IFTAP IGF2BP1 IGF2BP2 IGF2BP3 IGFL2 IGL IGLL5 IGLON5 IGSF11 IGSF9B IKZF1 IKZF3 IL11 IL17RA IL17RC IL18 IL2 IL27RA IL32 IL6ST ILF3 IMPA2 IMPACT INHBB INHBE INO80 INO80C INSR INTS1 IPMK IPO5 IQCJ IQGAP1 IQGAP2 IRAG2 IRAK3 IRS2 IRX2 ISCA2 ISG20L2 ISLR ISM1 ISOC1 IST1 ITGA1 ITGA2 ITGAE ITGAL ITGAV ITIH3 ITM2A ITPR1 ITPRID2 JADE3 JAK3 JARID2 JCAD JDP2 JMJD1C JMJD4 JMJD7-PLA2G4B JMJD8 JMY KANK2 KANK4 KANSL1L KCNA5 KCNA6 KCND2 KCNJ3 KCNK1 KCNK3 KCNMB2 KCNN1 KCNN2 KCNN4 KCNQ1 KCNRG KCNS3 KCTD14 KCTD15 KCTD3 KDM1A KDM4B KDM5B KHDRBS3 KIF13A KIF17 KIF21B KIF22 KIF2C KIF5B KIF5C KIR2DL1 KIR2DL3 KIR3DL1 KIR3DL2 KLF11 KLF12 KLHL11 KLHL14 KLHL23 KLHL33 KLHL36 KLHL41 KLHL6 KLHL9 KLK1 KLRF2 KLRG1 KMT2A KMT2B KNL1 KPNA3 KRT2 KRTCAP3 L1TD1 L3MBTL1 L3MBTL3 LAIR1 LAMA2 LAMA3 LAPTM4B LAPTM5 LCOR LCORL LCP1 LCP2 LDAF1 LDAH LDB2 LDB3 LEFTY2 LETM1 LGALS14 LGR5 LGR6 LILRA6 LILRB4 LIMCH1 LIMD2 LIN28B LMAN1 LMO3 LNX1 LONRF1 LONRF3 LOX LOXL2 LPAR3 LPP LRATD2 LRCH1 LRFN2 LRFN5 LRGUK LRIG3 LRP12 LRP1B LRP4 LRP5 LRRC1 LRRC14B LRRC15 LRRC3B LRRC70 LRRN2 LRRN3 LSM5 LSP1 LSR LTBR LTO1 LURAP1L LY6E LY6H LY75 LY75-CD302 LYSMD2 MAFA MAGEA1 MAGEA12 MAGEA3 MAGEA6 MAGEA9 MAGEA9B MAGEB16 MAGEC1 MAGEC2 MAGEC3 MAGED1 MAGEE1 MAGI2 MAL MAL2 MALT1 MAN1A1 MAN1C1 MAN2B2 MANSC1 MAP1B MAP3K14 MAP3K20 MAP3K5 MAP3K9 MAP4K3 MAP4K4 MAPKBP1 MARCKSL1 MAST2 MATCAP2 MAZ MB21D2 MBIP MBNL1 MBNL2 MBNL3 MBOAT1 MBOAT2 MC1R MC4R MCM5 MCOLN3 MCTP1 MCTP2 MDFIC MED12 MEF2C MEGF10 MEGF9 MEIS2 MEST METTL27 METTL8 METTL9 MEX3B MFAP2 MFAP3L MFAP5 MFNG MGST1 MGST3 MIA2 MIB1 MICAL3 MID1IP1 MIER3 MIGA2 MINAR2 MKKS MKX MLF1 MLLT3 MLYCD MMAA MMADHC MME MMP1 MMP16 MMP28 MMP7 MMP8 MMRN1 MOB3A MOCS2 MORC1 MORC4 MPND MPO MPP7 MROH2A MRPL41 MRPL43 MRPL45 MRPS21 MRPS27 MS4A1 MS4A3 MSANTD3 MSANTD4 MSGN1 MSI2 MSLN MSMP MSRA MSRB3 MSS51 MST1 MSTN MT1H MTAP MTDH MTERF1 MTERF2 MTERF4 MTHFD1L MTMR2 MTMR8 MTREX MTUS2 MTX2 MUC4 MXRA8 MYBL2 MYBPH MYH11 MYH15 MYLIP MYLK4 MYO10 MYO15B MYO16 MYO1G MYO3A MYO3B MYO7B MYO9A MYOM2 MYRIP NAALADL1 NAB1 NACC2 NANOS1 NANP NANS NAP1L2 NAP1L5 NASP NAV3 NBEAL1 NBPF4 NBPF6 NCAM2 NCAPG2 NCAPH NCKAP5 NCMAP NCOA2 NCOR2 NDFIP1 NDRG4 NDST3 NDUFA1 NDUFS6 NEBL NECTIN3 NEDD1 NEDD4 NEFL NEIL3 NEK10 NEK6 NELL1 NEMF NES NETO1 NETO2 NEU3 NFIA NFIC NFKB1 NGRN NHLRC3 NIN NIPSNAP3B NKAIN4 NKD2 NKRF NKX2-1 NLRP11 NLRP14 NLRP4 NMRAL1 NOL4 NOL4L NOL6 NOS2 NOSIP NOTCH3 NPDC1 NPHP3 NPHP4 NPLOC4 NPPC NPR1 NPTX1 NPTX2 NPY NR1D1 NR2F1 NR3C2 NR5A2 NRCAM NRG2 NRIP1 NRXN1 NRXN3 NSD2 NSG1 NSG2 NSMAF NSMCE1 NSUN2 NSUN5 NTNG1 NTRK2 NUAK1 NUB1 NUCB1 NUDT1 NUDT16 NUDT22 NUP188 NUP210 NUP54 NXN NXPE3 NXPE4 OAT OBP2A OBP2B ODAD2 ODF2 OGDHL OGFRL1 OGN OR13A1 OR5P2 OR5P3 OR7A5 ORM1 ORM2 OSBPL1A OSBPL3 OSBPL5 OSCAR OSMR OSTN OTUD7B OVCH2 OVOL1 OXA1L OXR1 P2RY10 P2RY13 P2RY6 P2RY8 P3H2 P3H3 P4HTM PABPC4L PAEP PAG1 PAGE1 PAGE2 PAGE4 PAGE5 PAGR1 PAK1 PALM PAPOLG PARD3 PARP11 PARP15 PARP3 PARP8 PARP9 PARVG PAX5 PAXX PBDC1 PBX3 PC PCCA PCDH10 PCDH12 PCDH17 PCDH20 PCDHB13 PCDHB2 PCED1A PCLO PCNT PCNX4 PCSK1N PDE4D PDE6B PDE8B PDGFC PDGFRA PDIA2 PDIA3 PDLIM1 PDLIM3 PDLIM5 PDLIM7 PDPN PDZD4 PEAK1 PEBP1 PEG3 PENK PEPD PERP PEX2 PEX5L PF4 PFDN6 PFKP PGA3 PGA4 PGA5 PGAM2 PGAP2 PGAP3 PGGT1B PGM1 PGM5 PGPEP1 PHACTR1 PHF2 PHF3 PHF6 PHF8 PHIP PHKA1 PHLPP2 PHTF2 PI15 PI16 PIERCE1 PIEZO1 PIEZO2 PIF1 PIGG PIGH PIK3AP1 PIK3C3 PIK3CB PIK3CD PIK3CG PIK3R1 PIK3R5 PIP PIP4K2A PIP4K2C PIP5K1C PITPNM1 PITX1 PKD2 PKIB PLA2G2D PLA2G4B PLAAT2 PLAC1 PLCB1 PLCB2 PLCXD3 PLD1 PLEK PLEKHA1 PLEKHA8 PLEKHF2 PLEKHG4B PLEKHH2 PLK2 PLPBP PLPP2 PLPP4 PLS1 PLTP PLXDC1 PLXNA4 PMAIP1 PNMA8A POLE POMK POPDC1 POPDC3 POTEB POTEB2 POTEB3 POTEE POTEF POTEG POTEH POTEI POTEJ POTEM POU2AF3 POU2F1 POU3F3 POU5F1 PPA1 PPARGC1A PPHLN1 PPIC PPP1R16B PPP1R17 PPP1R1B PPP1R2 PPP1R2C PPP1R3G PPP2R2C PPP2R5C PPP6R1 PPP6R3 PRDM2 PRDM8 PRELID2 PRELID3A PREX1 PREX2 PRKAR2A PRKCB PRKCG PRKD3 PRKG1 PRKG2 PRKX PRL PROM1 PROSER2 PROX1 PRP4K PRPS2 PRR16 PRRT2 PRSS12 PRSS3 PRSS33 PRSS51 PRSS57 PRXL2C PSIP1 PSMD5 PSMG2 PTGER2 PTGER3 PTGFR PTGIS PTH1R PTHLH PTN PTPA PTPDC1 PTPN13 PTPN18 PTPN2 PTPN22 PTPN23 PTPN4 PTPRC PTPRCAP PTPRQ PURA PUS3 PWP2 PXK PXMP4 PXN PYGB QDPR QKI QTGAL QTMAN RAB11FIP1 RAB11FIP2 RAB13 RAB17 RAB25 RAB26 RAB32 RAB34 RAB35 RAB37 RAB3GAP2 RAB3IP RAB40C RAB4A RAB8A RABGAP1L RADX RALB RALGPS2 RALYL RAN RANBP17 RANBP3L RAP2A RAPGEF2 RARRES2 RARS1 RASEF RASGRP1 RASGRP2 RASGRP4 RASL10B RASL11B RAVER2 RB1 RBFA RBL1 RBM20 RBM24 RBM33 RBM34 RBMS1 RBMS3 RBMX2 RBP1 RBP5 RBPMS2 RCBTB2 RCN3 RDH10 RDX REEP3 REEP5 REL REN RERGL RET RFC5 RFLNA RFPL4B RFTN1 RGL3 RGPD3 RGS12 RGS7 RHOH RIC3 RIC8B RIMBP2 RIMKLB RIMS1 RIMS2 RIPK2 RIPK4 RIPOR2 RLIM RNASEH2B RNF130 RNF144A RNF180 RNF19A RNF217 RNF220 RNGTT RNH1 ROCK2 RORB RORC RPH3A RPL22 RPL3 RPL31 RPL4 RPL41 RPL5 RPRD1B RPRM RPS4Y2 RPS5 RPS6KA1 RPS6KB1 RRAS2 RSRP1 RTKN2 RTL6 RTP5 RUFY2 RUFY3 RUNX1 RUNX2 RXFP1 RXYLT1 RYK S100A6 S100A8 S1PR1 S1PR4 S1PR5 SACK1F SACS SAGE1 SALL2 SAMD11 SAMD3 SASH3 SATB1 SAV1 SBF2 SBSPON SCAF11 SCARB2 SCART1 SCFD2 SCG2 SCG5 SCN2A SCN4A SCN7A SCNN1B SCRN1 SCYL2 SDCBP SDHAF3 SDHB SDK2 SEC11C SEC22B SECTM1 SEL1L SEL1L3 SELENON SELP SEMA3G SEMA4D SEMA6D SENP6 SEPTIN4 SEPTIN6 SEPTIN9 SERGEF SERPINB6 SERTAD4 SESN1 SESTD1 SET SETD2 SETD6 SEZ6L2 SFMBT1 SFTPB SFXN5 SGCA SGO2 SH2D1B SH2D4A SH2D4B SH3BGRL2 SH3KBP1 SHCBP1 SHD SHISA3 SHISAL1 SHOC2 SHOX2 SHROOM3 SIAE SIGLEC8 SIN3B SINHCAF SIT1 SIX3 SIX6 SKAP2 SLC10A5 SLC12A6 SLC15A3 SLC16A1 SLC16A2 SLC16A4 SLC16A7 SLC1A7 SLC20A1 SLC22A15 SLC22A17 SLC23A2 SLC25A13 SLC25A15 SLC25A24 SLC25A33 SLC26A2 SLC27A6 SLC2A10 SLC2A13 SLC30A7 SLC30A9 SLC35D2 SLC35F1 SLC35F2 SLC36A4 SLC37A1 SLC38A1 SLC43A1 SLC44A2 SLC46A3 SLC4A10 SLC4A4 SLC4A7 SLC7A3 SLC9C1 SLCO3A1 SLFN11 SLFN12 SLIT1 SLIT2 SLITRK5 SLX4IP SMAD1 SMAD2 SMAD5 SMAD9 SMARCB1 SMIM20 SMIM3 SMO SMURF1 SNAP25 SNCA SNCAIP SND1 SNRPD3 SNTG1 SNTG2 SNX13 SNX30 SNX7 SOHLH1 SORCS3 SORL1 SORT1 SOX11 SOX2 SOX4 SOX6 SOX7 SP100 SP110 SP4 SPACA3 SPAG16 SPANXB1 SPART SPATA13 SPECC1 SPECC1L SPEF2 SPESP1 SPG11 SPIDR SPIN3 SPINT2 SPN SPOPL SPRR2A SPRR2D SPRY4 SPTB SPTBN1 SPTBN5 SRC SRF SRP14 SRRM1 SRRT SRSF11 SRSF8 SRY SSBP4 SSH3 SSR4 SSTR3 SSX1 ST18 ST3GAL1 ST6GAL1 ST7 STAC STAT3 STAT5A STAT5B STAU2 STC2 STEAP1 STEAP1B STING1 STIP1 STK17B STK24 STK3 STK38L STK39 STOML2 STRA6 STRADB STX1A STXBP2 STXBP5 STXBP6 SUCLG2 SULF2 SUSD1 SUSD4 SUSD5 SV2C SVIL SYCP3 SYDE2 SYK SYNDIG1 SYNGR1 SYPL1 SYT13 TAB2 TAC3 TACC1 TACC2 TAFA1 TAL1 TARBP1 TBC1D1 TBC1D10C TBC1D19 TBC1D30 TBC1D4 TBL1Y TBX15 TBX21 TBXA2R TBXAS1 TCEAL2 TCEAL8 TCERG1L TCF25 TCFL5 TCN1 TDRD1 TDRD15 TDRD9 TEAD1 TECPR1 TECR TENM4 TENT4B TERF2 TERT TES TET2 TEX101 TEX13C TEX9 TFAP2C TFAP2E TFDP1 TFDP2 TFEC TGDS TGFBR2 TGIF1 TGIF2LX TGIF2LY TGM5 THEMIS THEMIS2 THOC1 THOC3 THRSP THSD7B TIAM1 TIAM2 TIFA TIMM29 TIMP1 TIMP2 TINAGL1 TK2 TKT TLCD4 TLE2 TLE3 TLK1 TLR2 TLR7 TLX1 TLX3 TMBIM1 TMC6 TMC8 TMED3 TMED6 TMEM100 TMEM106B TMEM123 TMEM131 TMEM131L TMEM132A TMEM144 TMEM170B TMEM171 TMEM181 TMEM185A TMEM204 TMEM218 TMEM219 TMEM236 TMEM255A TMEM263 TMEM38B TMEM45B TMEM47 TMEM64 TMPO TMPRSS11A TMPRSS11E TMPRSS15 TMPRSS3 TMSB4X TMTC2 TNFAIP8 TNFRSF13C TNFRSF1A TNFSF11 TNIK TNIP1 TNK2 TNNI3K TNRC18 TNRC6C TNS1 TNS2 TNS3 TNS4 TOB1 TOMM20 TOP2A TOR1A TP53BP2 TP53I11 TP73 TPD52 TPD52L2 TPO TPR TRABD2A TRAF3 TRAF3IP2 TRAF3IP3 TRAK2 TRAT1 TRERF1 TRIB2 TRIM13 TRIM2 TRIM25 TRIM44 TRIM55 TRIM58 TRIO TRIQK TRPC4 TRPM3 TRPM4 TRPM7 TRPT1 TRRAP TSHR TSHZ3 TSNARE1 TSPAN2 TSPAN31 TSPAN7 TSPO TSPY1 TSPY10 TSPY2 TSPY3 TSPY4 TSPY8 TTC12 TTC16 TTC27 TTC3 TTC39C TTC8 TTN TULP4 TUNAR TUSC3 TWIST1 TWIST2 TXNDC5 TYROBP U2AF2 UAP1 UBD UBE2D2 UBE2D3 UBE2D4 UBE2E3 UBE2G2 UBE2N UBL3 UBLCP1 UBXN2B UCK2 UGT2B15 UMPS UNC119 UNC13D UNC5C UNC79 UNG UPK3A UPK3BL1 UQCRFS1 URAD URGCP URM1 UROD USH2A USP1 USP10 USP12 USP2 USP20 USP25 USP28 USP3 USP31 USP34 USP45 USP46 USP48 USP49 USP53 USP6NL UTP23 UTRN UTS2R UVRAG VASH2 VASN VAT1L VAV1 VCY VCY1B VEGFB VEGFC VEZF1 VIM VIPR1 VIPR2 VPS13A VPS13C VPS26B VPS35L VPS37B VPS41 VSTM2L VWA2 VWA8 WAPL WASF3 WDFY4 WDR1 WDR11 WDR35 WDR41 WDR59 WDR62 WFDC2 WNK2 WNT10B WNT4 WNT7A WNT8B WNT9A WSCD1 XAGE1A XAGE1B XAGE3 XBP1 XIRP1 XKR3 XKR8 XKR9 XPA XPO5 XRCC5 XYLT1 YARS1 YBX3 YES1 YME1L1 YOD1 YTHDC1 YTHDC2 YWHAH ZBED4 ZBTB10 ZBTB11 ZBTB17 ZBTB34 ZBTB40 ZBTB7B ZC2HC1A ZC3H12C ZC3HAV1 ZCCHC12 ZCCHC2 ZDHHC11B ZDHHC12 ZDHHC2 ZDHHC21 ZDHHC8 ZEB1 ZEB2 ZFAND1 ZFAND6 ZFP14 ZFP28 ZFP30 ZFR ZIM2 ZKSCAN2 ZMAT1 ZMIZ1 ZMYM6 ZMYND19 ZNF10 ZNF100 ZNF134 ZNF14 ZNF141 ZNF160 ZNF180 ZNF217 ZNF227 ZNF234 ZNF264 ZNF268 ZNF302 ZNF320 ZNF33A ZNF347 ZNF35 ZNF350 ZNF354B ZNF362 ZNF383 ZNF385B ZNF423 ZNF426 ZNF43 ZNF430 ZNF432 ZNF440 ZNF462 ZNF468 ZNF480 ZNF483 ZNF486 ZNF493 ZNF506 ZNF512 ZNF514 ZNF519 ZNF527 ZNF529 ZNF540 ZNF544 ZNF549 ZNF558 ZNF566 ZNF568 ZNF569 ZNF570 ZNF583 ZNF585A ZNF585B ZNF586 ZNF597 ZNF605 ZNF609 ZNF614 ZNF616 ZNF629 ZNF649 ZNF652 ZNF654 ZNF655 ZNF660 ZNF664 ZNF675 ZNF679 ZNF681 ZNF683 ZNF699 ZNF708 ZNF71 ZNF718 ZNF721 ZNF726 ZNF736 ZNF74 ZNF77 ZNF772 ZNF783 ZNF79 ZNF793 ZNF80 ZNF808 ZNF816 ZNF827 ZNF829 ZNF836 ZNF84 ZNF841 ZNF85 ZNF875 ZNF891 ZNF90 ZNF91 ZNG1B ZP1 ZSCAN12 ZSCAN4 ZSCAN9 ZSWIM6 ZXDA ZYX
Column: 13073_2024_1331_MOESM17_ESM.csv--GeneSymbol

Paper: PMC11103968 (part 2 of 3)
